Paper: PMC12751414
Source: Rummagene, which extracts columns of genes from supplementary tables. Genes are given as human symbols even where the study used another organism, and not in the table's order.

Column: 12958_2025_Article_1480.nxml-Table_5-r-hFSH_patient_group_n_61
Genes (5): HAS2, HSPH1, PTGS2, SASH1, GOT1

Column: 12958_2025_Article_1480.nxml-Table_5-Unnamed_2
Genes (7): VCAN, GOT1, STC2, HAS2, GSTA4, SASH1, EFNB2
